Paper: PMC5589577
Gene lists read by software from the paper's tables and supplementary files (Rummagene). Names were converted to human gene symbols, whatever the organism studied; row order is not kept.

Column: oncotarget-08-54243.nxml--A_Glutathione_antioxidant_system
Caption: in the THP-1 cell line than in the Mono Mac 6 cell line (Table **1A**)  Antioxidant gene expression levels in monocyte/macrophage cell linesTHP-1GeneGCLMGCLCGPX1GPX2GPX3GPX4GPX7GSSGLRXPRDX6B. Thioredoxin antioxidant systemTXN1TXN2TXNRD1TXNRD2PRDX1PRDX3SESN1C. Direct scavenging enzymesSOD1SOD2CAT
Genes (20): GCLC TXN2 GSS TXN TXNRD1 SOD2 PRDX3 GPX4 PRDX6 GPX1 GLRX GCLM GPX3 CAT TXNRD2 SOD1 SESN1 GPX7 PRDX1 GPX2
